Source: Rummagene, which extracts columns of genes from supplementary tables. Genes are given as human symbols even where the study used another organism, and not in the table's order.

Genes (23): APLP1, BAG6, BRD7, CDK5RAP2, CEP126, CHD3, CSTF2, HAP1, IMMT, KAT7, LUC7L2, PFDN1, PTN, RIF1, RPLP1, SETDB1, TLE1, TP53, UNC119, UTP14A, VIM, ZHX1, ZNF24
Column: 1471-2105-11-46-S4.XLS-KeywordsTxt-Symbol
Caption: The corresponding functional keywords obtained from Swiss-Prot [52] are presented in the Additional File **4**  Additional file 4The file contains Swiss-Prot functional keywords of 23 disordered proteins from 69 social proteins revealed by our approach  Click here for file

Genes (65): AKTIP, APLP1, ARIH2, ARL15, ARL3, ASCC2, BAG6, BRD7, BTBD2, CDC42, CDK5RAP2, CDKN2C, CEP126, CHD3, COPS6, CRELD1, CRMP1, CSTF2, EEF1A1, EEF1G, EIF6, ELP1, ERG28, ERH, GAPDH, GDF9, GIT1, HAP1, HSPE1, IMMT, KAT5, KAT7, LAMA4, LUC7L2, PAFAH1B3, PCDHA4, PFDN1, PFN2, POLA2, PSMD11, PTN, PTPRS, RIF1, RPA1, RPA2, RPLP1, SAT1, SERPINB9, SETDB1, SNAPIN, TK1, TLE1, TP53, TRIB3, TTR, TUBB, TXNDC9, UBR1, UNC119, UTP14A, VIM, XRCC6, ZBTB16, ZHX1, ZNF24
Column: 1471-2105-11-46.nxml--Symbol
Caption: (standard deviation) of the density parameter θ, estimated from the Markov chain, is -5.68 (0.**1**)  Social proteins in the human protein interaction networkUNC119RIF1EEF1A1EEF1GTP53CRMP1KIAA1377PTNSETDB1CHD3TLE1CGI125C14orf1HTATIPSATVIMSERPINB9DKFZP564O0523COPS6PSMD11ZHX1PAFAH1B3ZNF24TUBBRPLP1SDCCAG16UBR1TK1RPA2ARIH2LAMA4BTBD2HAP1GIT1GAPDBAT3PTPRSDLEU1ASC1p100CSTF2HSPE1PCDHA4IMMTLUC7L2BRD7ARFRP2ITGB4BPZNF145MYST2CDK5RAP2APLP1CDKN2CSNAPAPTTRC20orf97IKBKAPERHAPACDCDC42PFDN1ARL3POLA2G22P1PFN2TUBB4GDF9RPA1FTSCRELD1

Genes (371): ACTG1, ACTN2, AGR2, AKR1C3, AKTIP, ALDH2, ANKRD24, ANP32A, ANXA3, APLP1, ARAP1, ARF1, ARHGDIA, ARIH2, ARL15, ARL3, ARL4D, ARPC3, ARPC4, ARPC5L, ASCC2, ASS1, ATF3, ATG4B, ATN1, ATP5F1C, ATP5MF, ATP6V1E1, ATP6V1G1, AXIN1, BAG6, BCAR1, BCCIP, BCR, BHLHE40, BMI1, BRD7, BTBD2, CAPNS1, CAPZB, CASP8, CBX1, CBX8, CCDC106, CCDC90B, CCL18, CCT5, CCT7, CD81, CDC42, CDK4, CDK5RAP2, CDKN2B, CDKN2C, CELF1, CELF3, CEP126, CETN3, CHD3, CHGB, CKMT2, CKS2, COPA, COPE, COPS6, COPS7A, COX17, CPE, CRCT1, CREB1, CRELD1, CRMP1, CSNK2A1, CSTF2, DDR1, DDX11, DDX24, DKC1, DLST, DNAJB11, DNAJB9, DNM1, DRAP1, DYNLL1, ECH1, ECSIT, EEF1A1, EEF1B2, EEF1D, EEF1G, EGR2, EIF2B1, EIF2S2, EIF3F, EIF6, ELP1, ENO2, EPHB6, EPN1, ERG28, ERH, EZH2, FAS, FBP1, FBXW7, FEN1, FEZ1, FGFR3, FNBP1L, FTH1, FTL, FUBP1, FXR1, FXYD6, GABARAP, GAPDH, GDF9, GET4, GIPC2, GIT1, GNB5, GOLM1, GPD1, GPS2, GSTM4, GSTO1, GSTP1, GTF3C1, HABP4, HAP1, HIP1, HK1, HLA-DQA1, HMG20B, HMGB1, HMOX2, HNRNPH1, HNRNPH3, HNRNPR, HNRNPUL1, HSP90AA1, HSPA5, HSPA8, HSPB1, HSPB3, HSPE1, ID2, IK, IMMT, ITSN1, KARS1, KAT5, KAT7, KBTBD7, KDM1A, KHDRBS1, KIF15, KIF5A, LAMA4, LAMTOR5, LMNA, LRRC1, LSM2, LSM3, LUC7L2, LYAR, MAD2L1BP, MAFG, MAN2A2, MAP1LC3B, MAPK10, MAPK9, MARK3, MCM2, MED31, MOB4, MPHOSPH6, MPP1, MRPL12, MRPL20, MRPL42, MRPL44, MRPS12, MTA1, NACA, NAP1L5, NCK2, NDUFB9, NDUFV2, NELFCD, NME2, NME3, NSF, NUDT21, NUDT3, OLA1, P4HB, PAEP, PAFAH1B2, PAFAH1B3, PAICS, PAK4, PAPSS1, PBK, PCDHA4, PDCD5, PDE6D, PEX2, PEX5, PFDN1, PFN1, PFN2, PHC2, PIN1, PLK1, PMF1, POLA2, POLB, POLDIP2, POLE2, POLR2C, POLR3F, PPARA, PPIA, PPP2CA, PQBP1, PRDX1, PRKRA, PRMT1, PRPF40A, PRSS23, PSG9, PSMA3, PSMA6, PSMD11, PSMD2, PSME1, PTN, PTPN4, PTPRS, PTS, PUF60, RABAC1, RABIF, RACK1, RAD51, RBM23, RBM5, RECQL5, RETREG2, RFC5, RGL2, RGS2, RIF1, RNF10, RPA1, RPA2, RPL12, RPL18A, RPL29, RPL36, RPL8, RPLP0, RPLP1, RPS10, RPS21, RPS25, RPS28, RPS3A, RPSA, RXRA, RXRG, S100A8, SAFB, SAP18, SAT1, SCAMP2, SCMH1, SELENBP1, SEPHS1, SEPTIN5, SERBP1, SERPINB9, SETDB1, SFPQ, SGSM2, SGTA, SH3GL1, SH3GL2, SH3GL3, SHPRH, SIRT6, SLC25A6, SLC27A6, SLC35F6, SMARCC2, SMN1, SNAP25, SNAPIN, SNRPD2, SNRPF, SNRPG, SNRPN, SNU13, SNUPN, SNW1, SOCS3, SQSTM1, SRC, SRRT, SSR1, STC2, STMN2, STUB1, STX11, STX1A, STX5, SULT1E1, SUMO2, SUMO3, SYNE3, TADA3, TAF9, TARDBP, TERF1, TF, TFG, TIMP1, TK1, TLE1, TM4SF1, TMPRSS3, TNNT3, TOM1L1, TOMM20, TP53, TP53BP1, TP53BP2, TP53I3, TRDMT1, TRIB3, TRIM28, TSC22D1, TTR, TUBA4A, TUBB, TXNDC9, UBC, UBE2B, UBE2I, UBE2L3, UBE2V2, UBQLN4, UBR1, ULK2, UNC119, USP13, UTP14A, UTP3, VIM, WASHC3, WDR33, XRCC6, YAE1, YLPM1, YWHAZ, ZBTB16, ZBTB45, ZFP64, ZHX1, ZNF24
Column: 1471-2105-11-46-S1.XLS-SupplementFile1-Symbol
Caption: al generated by automated yeast two-hybrid (Y2H) interaction mating [36]. From the totally identified 3**1**  Additional file 1The file contains the NCBI identifiers (RefSeqIds) and symbols of 401 proteins of the human interaction network  Click here for file

Paper: PMC2831004
